Gene lists read by software from the paper's tables and supplementary files (Rummagene). Names were converted to human gene symbols, whatever the organism studied; row order is not kept.

Genes (16): CCL14, CCL21, DOCK10, DOP1B, FCER1G, ID3, IL2RB, IL34, JAK3, PLK3, PRSS57, PXN, SCIN, SYK, TXK, WIPF1
Column: elife-37202-fig3-data5.xlsx-Sheet2-Unnamed_2
Caption: Genes used for analysis shown in Figure 3D

Genes (12): CCL13, CCL14, CCL21, CCR2, HPD, IL37, ITK, NLRC3, PLK3, PRSS57, PTPN4, SLA2
Column: elife-37202-fig3-data5.xlsx-Sheet2-Unnamed_4
Caption: Genes used for analysis shown in Figure 3D

Genes (15): BCAR1, CCL24, EEF1A1, HPD, LBP, MEF2B, NFIL3, NLRC3, OGFRL1, PAK1, PRF1, PSAP, TLR1, TRIM66, VIPAS39
Column: elife-37202-fig3-data5.xlsx-Sheet2-Unnamed_6
Caption: Genes used for analysis shown in Figure 3D

Genes (22): ABI1, B2M, BCL11B, CCR7, CCR9, CYTIP, DEF6, FYB1, HLA-B, IL7R, LCK, MX1, PLCG1, RUNX3, SASH3, SCIN, SHISA5, SPINT1, STK17B, THEMIS, ZAP70, ZFP36L1
Column: elife-37202-fig3-data5.xlsx-Sheet2-Unnamed_9
Caption: Genes used for analysis shown in Figure 3D

Genes (19): CCL21, CEACAM20, CXCR3, DUSP2, GZMK, ITK, LIPH, MX1, PLK3, PRKCQ, PTPN4, SCIN, SH2D1A, SLA2, TAGAP, THEMIS, TOX, UNC119, ZAP70
Column: elife-37202-fig3-data5.xlsx-Sheet2-Unnamed_11
Caption: Genes used for analysis shown in Figure 3D

Genes (28): AGO2, AP2M1, BLVRB, CBX5, DGCR8, GATA1, GP1BB, HCFC1, ITGA2B, MEF2A, MEIS1, MPL, NFE2, PMP22, PRKAR2A, PSMD6, RHAG, TAL1, TGM2, TNFRSF10A, TSPO, TUBA4A, TUBB1, TUBG1, ZEB2, ZFPM1, ZNF595, ZNF778
Column: elife-37202-fig3-data5.xlsx-Sheet2-Unnamed_14
Caption: Genes used for analysis shown in Figure 3D

Genes (23): ANO5, APLN, BMP2, BOK, CAVIN2, CCN2, FGL2, FN1, GCNT4, GNG10, HBEGF, ITGA2B, MEIS1, MYH11, MYL9, MYOCD, PARVB, PMP22, RAC3, TNNI1, TPM4, TPTE2, TSPAN7
Column: elife-37202-fig3-data5.xlsx-Sheet2-Unnamed_16
Caption: Genes used for analysis shown in Figure 3D

Genes (26): APEX1, ASCC1, CSF1R, DDIT4, DKC1, DNMT3B, FOXP4, GATA2, HEBP2, HELLS, INKA1, JAM2, MDN1, MSI2, MYBBP1A, MYC, NIP7, PARP1, PPRC1, RUNX1T1, SAMD11, SOX4, STMN1, TCF12, XPC, ZFP36
Column: elife-37202-fig3-data5.xlsx-Sheet2-Unnamed_18
Caption: Genes used for analysis shown in Figure 3D

Genes (21): ALAS2, ALOX5, AQP1, BLVRB, CA2, DMTN, EPB41, EPOR, FTH1, HBE1, HBZ, HMBS, IGFBP1, KLF1, NMT1, NT5C2, RHAG, SLC4A1, TMOD4, TSPO, UROS
Column: elife-37202-fig3-data5.xlsx-Sheet2-Unnamed_20
Caption: Genes used for analysis shown in Figure 3D

Genes (24): ABCB9, ALOX5AP, ASTL, CEBPA, CEBPB, CEBPE, CFL1, CH25H, CITED2, CLEC4E, CPA1, EPX, FCER1G, GAPDH, LECT2, LSP1, LTA4H, LYZL1, MMP8, NCCRP1, PPDPF, SMS, SULT2B1, THY1
Column: elife-37202-fig3-data5.xlsx-Sheet2-Unnamed_23
Caption: Genes used for analysis shown in Figure 3D

Genes (24): ABCB9, ADAM8, ALOX5AP, ASTL, CFL1, CH25H, CHIA, CLEC4E, CNFN, CPA1, IL6R, LECT2, LYZL1, MMP8, MPO, PAPSS2, PRKCD, SCIN, SMS, SRGN, SULT2B1, THY1, TIMP2, VAMP8
Column: elife-37202-fig3-data5.xlsx-Sheet2-Unnamed_25
Caption: Genes used for analysis shown in Figure 3D

Genes (19): ADIPOQ, ANXA5, C1QA, C1QC, CD209, CLEC10A, CTSB, CTSS, FTMT, GRN, LGALS1, LYG2, MARCO, MFAP4, MOXD1, MS4A4A, SLC2A6, TCIRG1, TIMD4
Column: elife-37202-fig3-data5.xlsx-Sheet2-Unnamed_27
Caption: Genes used for analysis shown in Figure 3D

Genes (22): ARHGEF10L, CAMK4, CCL13, CCL18, CEACAM20, CTSB, CXCR3, CXCR4, CYB561A3, ENPP1, EPDR1, IRF8, LBP, LGALS1, MPEG1, P2RX3, PPT2, PSAP, RNASET2, SPOCK3, SYNGR3, TSPAN2
Column: elife-37202-fig3-data5.xlsx-Sheet2-Unnamed_29
Caption: Genes used for analysis shown in Figure 3D

Genes (13): ARRDC3, CD22, CD74, CD79A, CD79B, DAPL1, DDIT4, HLA-DPA1, IGLL5, KLF2, MAG, PACSIN2, PLAAT1
Column: elife-37202-fig3-data5.xlsx-Sheet2-Unnamed_32
Caption: Genes used for analysis shown in Figure 3D

Genes (11): ARRDC3, CD79A, COBLL1, CXCR4, DAPL1, HLA-DRB1, IGLL5, KLF2, MAG, PLAAT1, TSPAN2
Column: elife-37202-fig3-data5.xlsx-Sheet2-Unnamed_34
Caption: Genes used for analysis shown in Figure 3D

Genes (380): ABAT, ABCB1, ABCC2, ABCC6, ACAA2, ACADL, ACE2, ACOX2, ACP3, ACSF2, ACSM2B, ACY1, ADGRF1, ADRA1B, AFF2, AFM, AFP, AGMAT, AGT, AGXT, AIF1L, ALB, ALDH1L1, ALDH6A1, ALDH8A1, ALDOB, AMBP, AMN, ANK3, ANO4, ANPEP, AOC1, AP1M2, APOH, APOM, AQP1, AQP2, ARSL, ASS1, ATP1B1, ATP6V0A4, ATP6V1G3, B3GAT1, BBOX1, BDNF, BHMT, BHMT2, BKGD, CA12, CA4, CABP7, CACNA1I, CCDC181, CD24, CDH16, CDH6, CDHR5, CES5A, CGN, CHDH, CLCNKA, CLCNKB, CLDN10, CLDN16, CLDN19, CLDN2, CLDN3, CLDN8, CLEC18B, CLEC18C, CLIC5, CLTRN, CMBL, CNMD, COL4A3, CRHBP, CRYM, CTAG1A, CTAG2, CTXN3, CUBN, CYP3A7, CYP4A11, CYP4F2, DAO, DCDC2, DDC, DEFB1, DHDH, DHRS9, DIO1, DKK1, DMGDH, DMRT2, DPEP1, DPYS, EBF3, ECHDC3, EFHD1, EGF, ELF3, EMX2, ENPEP, ENPP5, ENPP6, EPCAM, ERBB3, ERBB4, ERICH4, ERICH5, ERLN, ETNK2, EXOC3L4, F11, FABP1, FABP4, FAH, FAM3B, FBP1, FCAMR, FGF1, FGF9, FGFR3, FIGNL2, FLRT3, FOLR3, FOXG1, FOXI1, FRAS1, FREM2, FTCD, FUT6, FXYD4, FYB2, G6PC1, GAL3ST1, GALNT14, GATM, GBA3, GCGR, GDA, GGACT, GGTLC1, GGTLC2, GJB1, GLOD5, GLTPD2, GLYAT, GLYATL1, GPAT2, GPR153, GPX3, GRB14, GRIN2C, GRIP2, GSTA2, GSTA5, HABP2, HAO2, HAS1, HAS2, HEPACAM2, HGD, HHLA2, HKDC1, HMGCS2, HNF1A, HOGA1, HOXB6, HPD, HPN, HRG, HSD11B2, IHH, IL17C, IL17RB, IRX2, ITGB8, ITIH5, KCNIP3, KCNJ1, KCNJ10, KCNJ15, KCNJ3, KCNK5, KIF12, KL, KLHDC9, KLK6, LDHB, LDHD, LDOC1, LGALS2, LIPC, MACC1, MAGEA10, MAGEA11, MAGEA9, MAL, MAOB, MAPK4, MCCD1, MEGF11, MFAP3L, MGAM, MIOX, MLXIPL, MME, MMP7, MSRA, MT1G, MT1H, MUC1, MUC20, MUC4, NAPSA, NAT8, NEFL, NELL1, NGEF, NHERF4, NME5, NPHS1, NPHS2, NPR3, NR0B2, NR1H4, NR1I3, NTNG1, NTSR1, OGDHL, OPRK1, OR5L2, P3H2, PAGE2B, PAH, PALM3, PARD6B, PAX8, PC, PCK1, PCSK1N, PDE10A, PDZK1, PDZK1IP1, PIGR, PIPOX, PITX1, PKLR, PLEKHA5, PLEKHA6, PLG, PLIN1, PRDM16, PROC, PRODH2, PROZ, PRR15L, PRR35, PTGER1, PTH1R, PTPRD, PVALB, QPRT, RAB17, RASL11B, RBP4, RBP5, REG1A, RGL3, RGN, RGS17, RHBG, RHCG, RNF186, RSPH14, RXRG, SALL1, SBSPON, SCIN, SCNN1A, SCNN1G, SERPINA5, SERPINA6, SFRP1, SGK2, SHISA3, SHMT1, SIM1, SLC10A2, SLC12A1, SLC12A3, SLC13A3, SLC16A12, SLC16A4, SLC16A9, SLC17A1, SLC17A3, SLC22A11, SLC22A12, SLC22A2, SLC22A7, SLC22A8, SLC23A3, SLC25A18, SLC26A7, SLC27A2, SLC28A1, SLC30A2, SLC34A1, SLC36A2, SLC39A5, SLC3A1, SLC47A1, SLC47A2, SLC4A1, SLC4A4, SLC5A10, SLC5A11, SLC5A12, SLC5A2, SLC5A7, SLC6A12, SLC6A13, SLC6A19, SLC7A8, SLC7A9, SLCO4C1, SOD3, SORD, SOWAHA, SOX11, SPANXB1, SPATA22, SPINK1, SYCE1, SYNDIG1, SYT13, TBX15, TCEAL2, TDRD12, TFCP2L1, TLN2, TMED6, TMEM132B, TMEM178A, TMEM213, TMEM37, TMEM52B, TMEM61, TMEM82, TMPRSS2, TNN, TRABD2B, TRIM10, TRIM15, TRPM6, TSPAN1, TSPY2, TSPY3, TTC38, TUBAL3, UGT1A6, UGT1A8, UGT2B11, UGT2B7, UGT3A1, UGT8, UMOD, UNC5CL, UPB1, USH1C, VNN1, VPS37D, VTCN1, WFDC2, WNT7B, WWC1, XAGE1B, ZNF365
Column: elife-37202-fig3-figsupp1-data1.xlsx-Angiosarcoma_expression-Human_angiosarcoma_compared_with_normal_mesenchymal_tissues
Caption: et al., 2013, MPNST (Kolberg et al., 2015) and ERMS (experimentally determined using GEO:GSE108022) (**Figure 3—figure supplement 1—source data 1**)  GSEA report and human tumor gene expression signatures used for GSEA comparing tp53del/del angiosarcoma, MPNST and ERMS to their human counterparts

Genes (96): ANLN, ARHGAP11A, ARL4C, ASPM, AURKB, BIRC5, CACNA1G, CASP2, CCNB1, CCNB2, CDC45, CDC6, CDCA5, CDK1, CDK5, CDKN3, CENPE, CENPF, CENPK, CENPU, CEP55, CKAP2L, COL13A1, COL1A1, COL5A1, COL5A2, DBF4, DLGAP5, FANCI, FGD1, FKBP14, H4C12, H4C2, H4C3, H4C4, H4C6, H4C9, HJURP, HMGB3, ITGB3BP, KIF11, KIF15, KIF23, LHX2, LMNB2, MAD2L1, MCM4, MELK, MFAP2, MKI67, MMP14, MND1, NCAPG, NCAPH, NEK2, NME1, NMU, NPM3, NREP, NUF2, NUSAP1, P3H3, PAFAH1B3, PAICS, PBK, PCLAF, PIMREG, POGLUT2, POSTN, PRC1, PROM1, PRR11, PTK7, RAD51, RASL11B, ROR2, RRM2, SACK1D, SIX1, SKA1, SPATS2, SPC25, THOC3, TK1, TOP2A, TPX2, TRIP13, TROAP, TTK, TTYH3, UBE2C, UBE2T, UHRF1, UNC5B, VASH2, ZWINT
Column: elife-37202-fig3-figsupp1-data1.xlsx-MPNST_expression-Genes_over-expressed_in_MPNST_cell_lines_and_primary_MPNSTs

Genes (279): ABCA12, ABCB1, ABCC9, ABI1, ACOD1, ACTA2, ADAM9, ADAMTS9, ADGRL3, ADGRL4, ADRA1B, AGTR1, AGTR2, ANGPT1, ANGPTL3, ANKK1, ANKS1A, ANO1, ANXA1, ANXA3, AQP8, ARHGEF25, ARHGEF9, ASPN, ATP1A1, ATP1B1, ATP8B1, AVPR1A, BICDL2, CA4, CACNA1G, CALB1, CAPN1, CAPN9, CARD14, CASP6, CBLN1, CCDC3, CCL25, CCM2L, CCN1, CD81, CDH1, CDH26, CDH5, CDH6, CEACAM5, CFD, CH25H, CHL1, CLDN19, CLDN4, CLDN5, CLDN6, CLDN7, CLDN8, CLEC14A, CNTN3, COCH, COL10A1, COL11A1, COL17A1, COL4A5, COL5A2, CORO2B, CR1, CSF1, CXADR, CXCL12, CYLD, CYP1A1, CYP1B1, CYP27B1, CYP7A1, CYP8B1, DAPK2, DBNL, DLX4, DMRT2, DNAH11, DTNBP1, EBF1, ECM2, ECSCR, EGFL7, ELF3, ELOVL6, ELOVL7, EPAS1, EPGN, EPS8L1, ERG, ESAM, ESM1, ESRP1, ESRP2, ETS1, EVPL, F2RL1, FAT2, FBN3, FCGBP, FGD5, FGFBP1, FMOD, FOXB1, FOXE1, FOXI1, FOXQ1, FYCO1, GAREM2, GCM2, GDPD2, GJA5, GJB3, GJC1, GOLPH3L, GP2, GPC1, GRHL1, GRHL3, GSN, GSTP1, HEBP2, HES5, HEY2, HLA-DPA1, HLA-DRB1, HPD, HSD11B1L, HSD17B7, IGFBP7, IHH, IL20RA, ILDR1, ITGB4, JAG2, JAM3, KCNH5, KCNJ1, KCNJ8, KCNK10, KCNK3, KDR, KERA, KIT, KLKB1, KRT15, KRT17, KRT8, LGALS4, LUM, LYG2, LZTS1, MAB21L2, MECOM, MICALL2, MKX, MMP11, MMP20, MMRN2, MNMIP1, MS4A4A, MSX2, MTNR1A, MUC5AC, MUC5B, MYCT1, MYO1F, NCAM1, NECTIN4, NEK1, NLRP3, NMU, NOS2, NOTCH1, NOX1, NPAS4, NPR1, NPTXR, NTMT2, OCLN, OLFM2, OVOL1, OXTR, PAK6, PANX3, PAQR5, PAX1, PAX9, PCDH12, PCDH20, PDGFA, PDGFB, PDLIM3, PECAM1, PGF, PKHD1L1, PKP3, PLAAT4, PLAC8, PLAC8L1, PLEK2, PLEKHS1, PLVAP, PODXL, POU2AF3, PPL, PRF1, PRRX1, PRSS27, PRSS8, PTGDS, PTK2B, PTPRG, RAB25, RASIP1, RASL12, RASSF7, RASSF9, RBPMS2, RGS5, RHCG, S100A13, S100A4, SACK1B, SCEL, SELP, SERPINB6, SEZ6, SHANK3, SHE, SLC12A3, SLC1A3, SLC22A7, SLC51A, SLC6A11, SLC9A3, SLITRK6, SMOC2, SOX17, SOX18, SOX2, SOX7, SPART, ST14, STX11, STYK1, SULT2B1, SYCP2L, TECPR1, TFAP2B, TFAP2C, TGM1, TIE1, TIPE3, TMEM108, TMEM205, TMEM79, TMEM88, TMPRSS13, TNNI1, TRIM16, TRIM25, TRIM35, TRIM39, UPK1A, UPK2, URGCP, VCAM1, VWA7, VWF, WNT7A, WNT9B, YRDC, ZIC1, ZIC4, ZIC5, ZP3
Column: elife-37202-fig3-data2.xlsx-Table_of_500_genes-Unnamed_1
Caption: Top 500 transcripts differentially regulated in each tumor subtype identified by RNA sequencing analysis.These gene lists were used to assess overlap with the GSEA signature database

Genes (223): ABCG4, ABI1, ACP5, ADAM19, ADAM23, ADGRB1, ADGRB2, ADGRL1, ADORA2A, AGAP2, ALOX12B, ALOX5, ANGPTL5, ANO6, AQP10, ARHGAP25, ART4, ATOH1, ATP1A1, ATP8B1, B3GNT5, B4GALT2, BARHL2, BATF, BATF3, BMP10, BTK, CA2, CACNG2, CALM1, CAMK1, CAMK1D, CASP1, CASS4, CBL, CCL21, CCL24, CCR2, CD209, CD33, CD44, CEACAM20, CERT1, CHRNA2, CHRNA4, CIP2A, CLEC4E, CMAS, CNGA2, CNTNAP2, CORO1A, CREB5, CSF2RB, CTSL, CYP21A2, CYTH4, CYTIP, DAB2IP, DAPK2, DAPP1, DENND2D, DNER, DOK2, DOK6, DPEP1, EDARADD, ELOVL4, EOMES, EPHX2, ERBB4, ESYT1, EVX1, FAM81B, FASLG, FAT1, FCRL5, FKBP11, FOXI1, FOXL2, GABRB1, GALNT6, GBA3, GBGT1, GCNT7, GFI1, GIMAP2, GPR132, GPR141, GPR34, GRAP2, GRID1, H2BC21, H4C1, HECA, HGF, HOXC11, HOXC12, HPGD, HTR1A, HYAL3, HYAL4, IFNG, IKZF1, IL12RB2, IL16, IL1RAPL2, IL2RG, IL34, IL4, IPCEF1, IRF4, JAK3, KCNC1, KCNK10, KCNQ3, KIF19, KIF20A, KIF21B, KLHL13, KRT15, LCK, LCP2, LDLRAP1, LIMD2, LINGO3, LPCAT2, LRIT3, MATN1, MCTP1, MEF2B, MEP1B, MFSD6, MGAT4B, MORC4, MRTFA, MTTP, MYH11, MYH4, MYH7, MYO1H, MYO7A, NARS2, NBEA, NFIL3, NLRC3, OMD, OXGR1, PAK1, PANX2, PBX3, PDIA2, PEX11A, PGF, PIM3, PLCG2, PLS1, PRF1, PRICKLE3, PRKCB, PRKCD, PRKCH, PRKD3, PRRT1, PRSS57, PSTPIP1, PTCHD4, PYY, QDPR, RAP1GAP2, RASSF2, RFX6, RPS6KA1, RXFP3, SCGN, SCIN, SGSM1, SH2D1A, SIX3, SLA, SLC12A1, SLC15A1, SLC16A8, SLC25A10, SLC41A1, SLC5A3, SLC60A1, SLC9A3, SLCO1C1, SMIM5, SMPD3, SORT1, SPAM1, STIM1, STX3, SYK, SYNE1, TBC1D10C, TBKBP1, TBX21, TESPA1, TEX15, THEMIS2, TIRAP, TMEM145, TMEM244, TNXB, TOMM40L, TRAF1, TRAF5, TRIM35, TRIM39, TRIM66, TTLL7, TXK, TYROBP, UNG, URGCP, VASP, VAV3, VWA3A, WAS, WIPF1, ZNF729
Column: elife-37202-fig3-data2.xlsx-Table_of_500_genes-Unnamed_6
Caption: Top 500 transcripts differentially regulated in each tumor subtype identified by RNA sequencing analysis.These gene lists were used to assess overlap with the GSEA signature database

Genes (311): AANAT, ACHE, ACMSD, ADA2, ADRA2B, AFAP1L1, AIPL1, ALK, ALX1, ALX4, ANK1, ANKRD45, ANTXR2, ANXA13, APOD, AQP9, ARHGEF33, ARR3, ATIC, ATP1B2, ATP7B, ATR, B3GNT2, BASP1, BEST1, BHLHE22, BIRC5, BOK, BRINP3, CABP2, CABP5, CALB2, CAMK1G, CAMKK1, CBLN1, CCDC88A, CCDC92B, CCN2, CDH7, CDHR1, CDK15, CDK5R2, CELF4, CHODL, CHRM2, CLDN19, CLUL1, CNGA1, CNGB3, COL14A1, COL9A2, COLGALT2, COMTD1, CPLX4, CPNE4, CRP, CUTA, CYP2J2, CYP46A1, CYP4B1, DBNDD1, DIPK1A, DLX5, DLX6, DPP6, DPYD, DSCAML1, EDNRB, EGF, ELOVL1, ELOVL4, EMP3, EMX1, EPHA4, EPHB3, ESRRG, EXOC3L1, F13A1, FABP1, FABP2, FAIM, FAM161A, FAM163A, FAM167A, FAT1, FBLN5, FBXO41, FHIP1A, FMNL2, FSTL5, GATD3, GBX2, GHRL, GLMN, GNAT1, GNAT2, GNB3, GNGT1, GNGT2, GPM6A, GPNMB, GPR143, GPR37, GPR85, GPRC6A, GRID1, GRK1, GRK7, GRM1, GRM8, GUCA1A, GUCA1B, GUCA1C, GUCY2D, GUCY2F, GUK1, GULP1, HDHD5, HEPACAM, HES2, HPCAL1, HS6ST3, HSF5, ID2, IL1RAPL1, IL20, IMPG2, INA, IQSEC3, ISM1, JPH3, JPT1, KCNV2, KERA, KIF1A, KIRREL3, KITLG, KNCN, L1CAM, LACTBL1, LAYN, LBH, LGI1, LIM2, LIN7A, LRIT1, LRIT3, LRRC24, MAB21L1, MAFA, MAP1LC3C, MDK, MFSD8, MIA, MLPH, MMEL1, MMP24, MSI1, MYCN, MYO3B, MYO5A, MYO5B, MYOF, NAT16, NDUFS8, NECAB1, NEUROD4, NINJ2, NPDC1, NR2E3, NRXN3, NSG2, NSMF, NTRK3, NWD2, NXNL1, OPCML, OPN1LW, OPN1SW, OPN4, OPN5, OPRD1, OTX2, PACSIN1, PAG1, PAQR6, PAQR8, PAX3, PCARE, PCBP4, PCDH10, PCDH17, PCP4, PDC, PDE6A, PDE6B, PDE6C, PDE6G, PDE6H, PDE9A, PDHA1, PDZRN4, PGBD5, PLA2G3, PLCH2, PLPPR3, PLTP, PMEL, PNOC, PNP, PPEF1, PPP1R9A, PRELP, PRICKLE1, PROM1, PRPH2, PRSS27, PRTFDC1, PTGDS, PTH1R, PTTG1IP, RAB27B, RAB34, RAB38, RALY, RAX, RBP3, RBP4, RCVRN, RD3, RDH8, RERG, RGS16, RGS9, RHBDL3, RHO, RLBP1, RND1, RNF144A, RPE65, RPGRIP1L, RPRM, RS1, S100B, SAG, SALL3, SAMD7, SCN5A, SERINC4, SH3BP5, SLC17A7, SLC18B1, SLC1A2, SLC1A7, SLC24A1, SLC25A3, SLC25A38, SLC2A11, SLC2A9, SLC35F1, SLC41A2, SLC67A2, SLCO1C1, SMIM24, SNTG1, SNX8, SORT1, SOX1, SOX10, SOX8, SPATA18, SPON1, SSTR3, STAC, STK32B, STRA6, STX12, STXBP1, SV2B, SYN1, SYNDIG1L, SYNGR1, SYT1, SYTL2, TAC1, TCIRG1, TFEC, TGFA, TKT, TLX2, TM4SF1, TMEFF2, TMEM121, TMEM125, TMEM163, TMEM179B, TMEM237, TNFRSF10A, TSPAN18, TTC39A, UBTD1, UGT8, UNC119, VAX2, VIM, VSX1, WIPF3, WNT6, WSCD1, ZNF385B, ZNF516
Column: elife-37202-fig3-data2.xlsx-Table_of_500_genes-Unnamed_11
Caption: Top 500 transcripts differentially regulated in each tumor subtype identified by RNA sequencing analysis.These gene lists were used to assess overlap with the GSEA signature database

Genes (323): ABLIM2, ABRA, ACTA1, ACTC1, ACTN3, ADRB2, AHSA1, ALDOA, ALPK2, ALPK3, AMIGO1, AMPD1, AMPD3, ANGPTL2, ANK1, ANKRD1, ANKRD9, ANXA6, APOBEC2, APOF, ARL14, ARL4C, ARPP21, ASB10, ASB12, ASB18, ASB2, ASB5, ASIC1, ATOH8, ATP1A2, ATP2A1, BHMT, C1QL3, C4B, CACNA1S, CACNG1, CACNG6, CALCOCO1, CAND1, CAPN3, CASQ1, CASQ2, CAV2, CAV3, CAVIN1, CAVIN4, CCN1, CDH15, CELSR2, CHRNA1, CHRNB1, CHRNB3, CHRND, CHRNG, CHST1, CILP, CKM, CLCF1, CLCN1, CMYA5, CNTN2, COL19A1, COL21A1, COL23A1, CORO6, CTSL, CTSV, CYP24A1, CYP26A1, CYP27C1, CYP2J2, DACT1, DACT2, DES, DLL1, DMD, DMGDH, DOK7, DTNA, EGFL6, EVX1, EYA1, EYA4, FBXL22, FBXO32, FBXO40, FGF11, FGF6, FGFR1, FGFR2, FGFR3, FGFR4, FGL1, FILIP1, FILIP1L, FLNC, FOXD2, FOXD3, FOXF1, FRZB, FZD1, GALNT14, GAMT, GAPDH, GATM, GH1, GHRH, GJA3, GLI2, GLS2, GMPR, GRM6, H1-1, H2BC21, H2BC5, H4C1, HACD1, HIVEP3, HLA-A, HMCN2, HMGA2, HOXA5, HOXA9, HOXB1, HOXB6, HOXB7, HOXB8, HOXC12, HOXC6, HOXD12, HOXD9, HRH1, HSP90AA1, HSPA1L, HSPB2, HSPB3, HSPB7, IGDCC4, IGF2BP1, IPO13, ITGA6, JAM2, JPH1, JPH2, KBTBD12, KCNJ11, KCNJ18, KCNN3, KLHL30, KLHL31, KLHL33, KLHL38, KLHL40, KLHL41, LDB3, LGI3, LMOD3, LOXL2, LPIN1, LRAT, LRRC14B, LRRC3B, LRRC4, LRRN1, LUZP2, MATN2, MATN3, MED1, MEGF10, MLLT3, MRC2, MRTFB, MSS51, MUSK, MUSTN1, MXRA5, MXRA8, MYBPC3, MYBPH, MYF5, MYF6, MYH1, MYH4, MYH7, MYL1, MYL11, MYL6B, MYLK4, MYOD1, MYOG, MYOM1, MYOM2, MYOZ1, MYOZ2, NEB, NEURL2, NEXN, NHSL2, NKAIN3, NMRK2, NMUR2, NPNT, NR5A2, NRG1, NTN1, OBSL1, OLIG3, OVCH1, PABPC4, PALMD, PAX7, PBLD, PDLIM7, PFKM, PITX3, PKM, PLAU, PLCD4, PLPPR4, PLXNA1, PLXNA2, POPDC1, POPDC2, POPDC3, PPP1R27, PPP1R3A, PRKAG3, PTGES3L, PTPRZ1, PVALB, PYGM, QRFPR, RAG2, RAP1GDS1, RAPSN, RBFOX3, RBP7, RFLNB, RNF182, ROBO2, RSPO3, RTN2, RYR2, RYR3, S100A1, SBK3, SCN4A, SCN4B, SCX, SDK1, SEMA3A, SEMA3F, SH3BGR, SIX1, SIX2, SIX4, SLC16A6, SLC22A16, SLC25A4, SLC7A1, SMAD9, SMPDL3B, SMTN, SMYD1, SMYD2, SOX11, SOX9, SPEG, SPO11, SRL, SSTR2, STAC3, SULF1, SVEP1, SVIL, SYNC, SYNPO2, SYNPO2L, TCAP, TECR, THBS2, THBS3, THBS4, THSD4, TINAGL1, TMED1, TMEM121, TMEM182, TMEM38A, TMEM41A, TMOD1, TMPRSS4, TMSB10, TMTC2, TMX2, TNNC2, TNNI2, TNNT3, TNS1, TPM1, TRDN, TRIM39, TRIM54, TRIM55, TRIM63, TTN, TWIST1, TXLNB, TXNIP, UCP3, UNC45B, USP13, USP28, VCP, VGLL2, VWA2, VWDE, WFDC3, WFS1, WIF1, XIRP1, XIRP2
Column: elife-37202-fig3-data2.xlsx-Table_of_500_genes-Unnamed_16
Caption: Top 500 transcripts differentially regulated in each tumor subtype identified by RNA sequencing analysis.These gene lists were used to assess overlap with the GSEA signature database

Genes (228): ADAD1, ADGB, AGBL2, AK7, AK8, AKAP1, ALG13, ANKEF1, ANKRD11, ANKRD53, ARMC3, ASZ1, BICC1, BTBD16, C10orf67, C19orf67, C3, C8orf74, C8orf89, CA4, CABCOCO1, CAPSL, CCDC13, CCDC166, CCDC169, CCDC170, CCDC63, CCDC73, CCDC83, CCND2, CFAP119, CFAP144, CFAP161, CFAP20DC, CFAP210, CFAP276, CFAP299, CFAP52, CFAP53, CFAP57, CFAP58, CFAP68, CFAP74, CFAP77, CFAP91, CFAP97D1, CFAP99, CIMAP1A, CIMIP2B, CIMIP2C, COL28A1, CYP2E1, DAB1, DAW1, DCST1, DCST2, DDX4, DDX43, DMC1, DMRT1, DNAAF1, DNAAF3, DNAAF4, DNAAF6, DNAH1, DNAH5, DNAH6, DNAH7, DNAH9, DNAI1, DNAI2, DNAI4, DNAJB13, DRC1, DRC11L, DRC2, DRC5, DRC8, DRC9, DRD2, DYNLT5, DZIP1L, EFCAB8, EFHB, EFHC1, EFHC2, EIF4E1B, ELAVL2, ENO4, ERICH3, EVA1C, EXD1, FAM221A, FAM228B, FASN, FBXO15, FBXO36, FHAD1, FHDC1, FIBCD1, FOXJ1, GABRR2, GAS2L2, GPAT2, H1-4, HEATR4, HNF1B, HORMAD1, HSD17B1, IGDCC3, IQCH, IQUB, KIF17, KIF19, KIF6, KL, KLHL10, LHX2, LITAF, LRGUK, LRP2BP, LRP4, LRRC23, LRRC34, LRRC3B, LRRC56, LRRC9, M1AP, MAPK15, MMP19, MORN2, MORN3, MORN5, MSH4, MSN, MYCBPAP, NABP2, NAMPT, NEK10, NIPSNAP1, NKX2-6, NOXRED1, NPM2, NPTX2, NTRK1, OC90, ODAD2, ODAD4, PABPN1, PACRG, PDZK1, PIAS4, PIH1D2, PIWIL1, PLD6, PM20D1, PPIL6, PPP1R42, PVALB, RAB36, RAD21L1, RAD9B, RBBP6, RBM44, RBM46, REC8, RIBC1, RIBC2, RNF32, ROPN1L, RSPH14, RSPH4A, RSPH9, SARM1, SAXO4, SBSPON, SCCPDH, SLC12A1, SLC12A3, SLC22A7, SLC34A1, SLC60A1, SMC1B, SPACA9, SPAG1, SPAG16, SPAG8, SPATA17, SPATA22, SPATA4, SPMAP2, SPX, STK33, STMND1, STPG1, STYXL1, SYCE2, SYCP2, SYCP3, TBPL2, TBX20, TDRD1, TDRD15, TDRD6, TDRD7, TEKT1, TEKT4, TEKTL1, TEX11, TEX36, TMEM232, TMEM81, TOP6BL, TSGA10, TSSK6, TTC12, TTC29, TTLL9, TUBA8, UBXN11, WDR93, WDR97, XRRA1, ZBBX, ZC2HC1C, ZMYND12, ZNF208, ZSWIM2
Column: elife-37202-fig3-data2.xlsx-Table_of_500_genes-Unnamed_21
Caption: Top 500 transcripts differentially regulated in each tumor subtype identified by RNA sequencing analysis.These gene lists were used to assess overlap with the GSEA signature database

Paper: PMC6128690
